Paper: PMC11730152
Source: Rummagene, which extracts columns of genes from supplementary tables. Genes are given as human symbols even where the study used another organism, and not in the table's order.

Column: 12864_2024_11097_MOESM1_ESM.xlsx-Table_S2a-Unnamed_5
Genes (204): RIC3, FER1L6, HES6, ZNF215, DNAJB11, CADM2, FAM91A1, STK33, HSPB3, SYNDIG1L, ASB1, KTN1, RHOT1, METTL14, TYW2, THEM4, HIF1A, ADAMTS2, AREL1, RBFOX3, GRM6, PRDX3, SORD, NRG1, CDK5R1, CCDC152, FETUB, TCF7L2, ASIC2, MAK16, TCERG1L, PTPRT, PCNX4, EIF3A, SQOR, TBCCD1, NAALADL2, OXCT1, CANX, HNRNPH1, SV2B, RNF122, JKAMP, DLST, HRG, TCHHL1, ITIH5, TBPL2, SEC24D, SOCS4, KNG1, SHF, SNX18, TWIST2, S100A10, WDHD1, DENND2B, GATM, DUOXA2, SFXN4, CACUL1, TRIM66, BBOF1, PER2, GHRHR, POFUT3, LGALS3, HDAC4, SOX2, KLHL38, PRKCQ, CRYGS, AHSG, THEM5, CDH18, EIF2B2, ESPNL, CBY3, RUFY1, DENND10, NDUFB9, ZC2HC1C, ACYP1, NEK9, SIX1, KIN, GHR, ITPRID1, AFG2B, SYT9, ISCA2, DUOX2, FBXO4, RFC4, PPFIBP2, BLOC1S6, LMO1, LTBP2, RTN1, VRTN, SYNPO2, MASP1, TATDN1, RBMXL2, KLHL30, TTI2, ZNF207, ERFE, DHRS7, MLH3, MTSS1, VSX2, LIN52, ATG14, NTAQ1, PROX2, NLRP10, ROBO1, SLC7A11, ADIPOQ, MMP16, OLFML1, EIF3F, MAPK1IP1L, CCDC39, KLHL25, TMEM50A, PRSS12, CCDC175, ZNF214, FBXO34, TMED10, ITIH2, TSEN15, TMEM65, RGL1, SLC30A4, NR3C2, L3HYPDH, PSMD11, SIX4, SPACA3, MYO1D, FCF1, ST6GAL1, PPM1A, DUOX1, S100A11, SFMBT2, LARGE1, C2CD4D, MINDY4, RNF187, NLRP14, PRLHR, RTP4, IFT54, AQP1, COLGALT2, OVCH2, SLC28A2, NDST3, DUOXA1, TCHH, RNF139, AKAP13, FBXO32, NLGN1, RTP1, RPS6KL1, NPC2, RPL27A, EIF4A2, RHBDL3, TUB, TMEM98, ANXA13, ATAD2, PPP1R17, ZNF354C, EPHA3, ALDH6A1, PGF, CDH12, YLPM1, MNAT1, ABCD4, TRIM17, MAML1, NEUROD6, UBE2F, ZNF879, GRK5, SLCO3A1, ARL15, GBE1, ILKAP, DLGAP5, ADCYAP1R1, EDEM3, SIX6, DUSP26, NANOS1, RPTN

Column: 12864_2024_11097_MOESM1_ESM.xlsx-Table_S2b-Unnamed_12
Genes (35): GBE1, NEUROD6, MYO1D, RBFOX3, SFMBT2, HSPB3, GHR, CDH12, AKAP13, NR3C2, ADAMTS2, PTPRT, ROBO1, POFUT3, TCERG1L, SYT9, CCDC39, NAALADL2, MMP16, FER1L6, HIF1A, TCF7L2, CADM2, LMO1, FBXO4, LTBP2, ASB1, TBPL2, PRSS12, SOX2, CDH18, ST6GAL1, TMEM50A, LARGE1, SLCO3A1
